Paper: PMC12427634
Gene lists read by software from the paper's tables and supplementary files (Rummagene). Names were converted to human gene symbols, whatever the organism studied; row order is not kept.

Column: diagnostics-15-02162.nxml-Table_6-Unnamed_0; diagnostics-15-02162.nxml-Table_3-Unnamed_0
Genes (6): C7, C5, C4A, C2, C3, C6
